Source: Rummagene, which extracts columns of genes from supplementary tables. Genes are given as human symbols even where the study used another organism, and not in the table's order.

Genes (16): ABCG8, ARG2, ANGPTL3, ABCG5, THRSP, LPL, SCD, ARL4C, FASN, MERTK, ABCG1, APOC2, CETP, APOE, VEGFA, APOC1
Column: v1.xml-Table_1-Process

Paper: PMC3597092
